Source: Rummagene, which extracts columns of genes from supplementary tables. Genes are given as human symbols even where the study used another organism, and not in the table's order.

Genes (5): CD34 GAPDH CDH5 KDR PECAM1
Column: etm-14-05-4160.nxml--Gene
Caption: Premix Ex Taq (Shanghai Sangon Biological Engineering Co., Ltd., Shanghai, China) and sequence-specific primers (**Table I**)  Primers for human endothelial colony-forming cellsCD31CD34KDRFlt-1VE-cadherinvWFTie-2ec-NOSGAPDH

Paper: PMC5647737
